Paper: PMC5009348 (part 1 of 2)
Gene lists read by software from the paper's tables and supplementary files (Rummagene). Names were converted to human gene symbols, whatever the organism studied; row order is not kept.

Column: srep32348-s3.xls-302d-3p_and_15a-3p_target_3_UTR-Gene_name
Caption: Supplementary table S2
Genes (937): SULT1C2, GABRG1, CIPC, CASP10, MAMDC2, ZNF282, CARD14, REEP1, MACC1, PRICKLE2, SEC16A, MAP2K7, HSD17B12, HS1BP3, BTN3A1, NR3C1, PMS2, CHIC1, OSBPL2, LANCL2, FGF2, IMP4, RICTOR, OAZ2, FAM13B, MDM4, CCNF, DHX40, TMEM202, BNIPL, KPNA6, TRIB2, GAB3, CHST6, PPFIA4, ITGB3, PTPRE, SGCD, DGAT2L6, ACVR2B, FAM177A1, MAPK8IP3, BBS2, ARHGEF7, CLEC17A, ZAN, NNAT, ERGIC1, CDK20, OTUD7B, RGL1, ZNF346, FKBP9, ANKRD45, KCTD20, GID8, RAB38, FBXO39, LRRC37B, PALD1, GGT7, EEF2K, GLT1D1, DPYSL2, NKX3-2, SPRY4, PLGLB2, CREBRF, SPOCK2, PAPSS2, SLC35F1, RPL11, EFNB3, CPLX1, SPR, CES3, C16orf86, DBNL, RABEP1, ABCB5, CREM, RALGDS, KMT5A, CDC42BPB, C6orf89, SLC12A7, TRA, ZDHHC9, TPD52L3, PCSK9, ALDH3B1, ZSCAN18, SLC34A2, UBE2I, KLHL18, NAPEPLD, ZNF578, PDK1, MATCAP1, CDH5, FKTN, KHNYN, BMP8A, PRDM16, VASH1, CAPN3, SLC9A9, CCR5, ERMP1, RHBDD1, CRTC2, PLPPR4, GIGYF2, RGS6, WBP1, GALNT13, C9orf85, ENTR1, GNGT2, AQP11, AKR1B1, HAUS6, ALDOA, C5orf24, ARID4A, CHRNA3, CTIF, CYP2C9, PRR13, ARHGAP26, PODXL, RNMT, CELF2, BRPF3, DCTN4, RXRB, LRRC51, SALL2, ADAMTS13, AFF2, EXOSC3, SEC14L1, H2AX, TMEM41A, KIAA1671, TRAPPC9, ZNF862, API5, HTR4, TCEA3, COL17A1, DCAF6, KCNMA1, MED22, MPST, PDCD6, SMN1, PARP9, MDGA1, FBXO40, ZDHHC17, PARM1, VWA5A, UVRAG, BRWD1, PELI3, PXMP4, SYK, TUBB3, PAQR7, MBD1, KLHL12, MTHFR, MRPS11, NPLOC4, KIF3B, PLEKHG4B, SMIM8, IRF4, ZNF507, ZNF776, LHX4, MBP, AMPD3, ABCG1, TMEM25, USP54, MICOS10, WDFY2, MED13L, CRHBP, SPIDR, GRPEL1, IGHMBP2, ZNF45, SH3PXD2B, JPH2, MED12L, JMJD8, POLR3H, MCM2, FAM120C, AFMID, SUV39H2, CTC1, FOXN2, INCENP, IKZF1, TRIM65, KCTD2, MBNL3, WDR5B, TNFRSF1B, MYO6, RTL5, C9orf152, RPL23, ATXN2, OLIG2, SPRED2, SPOPL, KCNIP3, TMOD1, MRM1, MMP25, COA8, LIMK1, NUDT19, MON1A, MAPK1, ACOT11, ALDH5A1, DYNLT1, PLEKHG1, CHST3, KSR2, SPSB2, PECAM1, SNRK, LGR6, MC2R, BBS5, PGS1, FAM53A, VPS53, UPRT, ARFGEF2, UGT3A1, SLC7A7, CPEB2, PTGS1, SLA2, TOM1L2, NFATC4, RNF31, SLC25A36, TRIM27, GOLGA1, ACTL8, TMEM71, RDH16, MUC4, HECTD3, GOSR2, AGPAT4, IQCN, PDHA1, NSD2, CACNA1S, PLAG1, METTL8, SCN1A, EDNRB, DDX11, ANKMY2, SPAST, AGPS, UBTD1, ARHGAP25, DENND1A, DNAH9, L3MBTL2, NMT1, WDR81, RGS12, MTMR4, UNC5CL, TSPEAR, FUNDC2, CDK15, FER1L5, GMPPA, IL16, IL1RAP, FBXL17, BEND4, ZNF169, ELL2, AIDA, SEC62, SOWAHC, UBAP2L, RAC2, EIF5AL1, C16orf82, ZNF618, SNAPC3, FBXO41, RAB13, DDRGK1, IGFN1, UHRF2, ADAMTS9, RNF121, NINL, KLHDC8B, HUNK, GAS7, SMPX, TNFAIP3, CISD1, KANK2, METAP1, CCDC7, IVNS1ABP, SPTLC2, FBXL18, ENPP6, VSIR, MRPS14, NUP205, SLC7A11, PDCD1, KIF13B, SARM1, DNM1L, DDX21, NLRC3, TSC22D4, KRT4, MUC3B, TRARG1, CYTH3, LRRC25, PPP1R12B, PAG1, SLCO1A2, INF2, WWP2, TNK1, NUDT7, HUS1, POFUT4, FRK, ELP3, CPNE5, ARL3, ZNF250, BICRAL, RGS4, MUC20, MYT1, HAS3, SEMA4B, PCDH9, C6orf141, MPV17L, OXNAD1, ACTN4, BRAT1, MAT2B, NMNAT2, RNF157, CLEC5A, FHL2, WDR97, GATA1, NAXD, FRMD1, NLRC5, ZNF512B, RAB11FIP1, POTEG, GOLGA7B, TIGAR, SLC41A1, APLN, EIF4B, GPR12, GALNT10, LRRK1, TIMP2, KY, ICOSLG, HEMK1, MAP2, HDGF, DST, ZXDC, KLHL21, MDM2, SMTNL1, LRP4, RSF1, SPMIP8, HEXD, SLC2A13, MIEF2, MEGF9, SOX11, WEE1, GARIN1A, TUBA4B, DTX4, USP24, SLC29A3, LRRC66, DUSP7, PDRG1, PPFIA1, PPP1R9B, PRMT1, ALPP, SH3PXD2A, PLEKHA6, ARHGAP20, GABRA4, DLD, KIRREL1, ERBB4, RASA1, TC2N, INO80B, SUGP2, ZNF474, TUT4, POLR3G, PPP1R3F, MOBP, C2CD4C, RBFOX2, KAT6A, MYH15, GATAD2B, LRRC17, TCN2, CFAP44, CNTN2, YPEL3, DPY19L3, KIFC3, LRATD1, ZNF609, ODF2, DDX10, VPS52, SRSF10, THY1, MAP2K4, SLC22A23, DNAJC24, PRR14L, CBX5, RNF175, CSNK2B, KIAA0319, NR2F2, CDC42BPA, MAML1, CCDC170, SCN4A, ZNF12, TNFRSF10D, SCP2, TGM2, NANOS1, TNKS, ABCA13, RANBP10, MIER1, ADGRF1, OTULIN, OPHN1, ZNF397, CHRNA2, SNPH, ABTB2, SLC9A8, PSKH1, RABGAP1, UBE3A, HMGA2, DYRK1B, PLEKHF1, ARHGEF19, ANAPC16, EFCAB14, TFAM, ANKS6, CDC14B, ZNF148, LMAN1, FUT9, NPSR1, FXYD4, ESRP2, LYZ, TRMT44, UQCR10, NOB1, CRX, ACOT8, PSEN2, UNC5D, NPAP1, MED28, C1QTNF3, CALCOCO1, TOB2, MAT1A, SLX9, PLA2G2F, GSDME, ST8SIA2, RAN, ELF4, PLXDC1, TPD52L1, NAAA, LHPP, GTF2I, BAHCC1, FCER2, ANO1, INTS1, GPX4, NR2C1, ZFYVE26, MICALL1, TSHR, EMC4, SHPRH, TP53I11, RNF17, KCNC2, PPM1D, BSDC1, FAM13C, YWHAZ, PLA2G5, AQP12A, TESMIN, PPT2, BTBD9, COPS8, ORMDL3, DPYSL5, TAPT1, PTK7, TCF15, DAG1, ARHGEF18, ATF6B, SHE, RAI14, ABRAXAS2, FPGT, ADAMTSL2, BUB3, FAM107A, ISLR, KANK1, IBA57, LRRC74A, IFT43, VPS26A, NECTIN1, STARD3NL, TRIO, SYAP1, SLC38A1, TM9SF3, CPLANE2, GRIK3, HLA-DQB2, STARD4, CACNA1I, GPR68, GLDN, EFR3B, CNTNAP2, IGF1R, NF2, PHF2, ZNF709, WDR90, GYPC, CNPY4, AP1M1, ARHGEF6, RAB12, SLC9A2, ZNF780A, ADARB1, BCR, DNAL1, LYSMD4, IRF8, NIPA1, SRPRB, MTPN, CNNM3, KCNC4, CCNA1, PBRM1, RBM33, DNAAF5, EPB41, NUTM2G, UBN2, PHYHIP, YPEL2, SLC14A1, ADD1, MTMR12, NAPA, SRCAP, GCHFR, TACC1, FAM219B, BTBD3, ZHX3, ZDHHC22, LRATD2, SPATA6, OCRL, TMEM260, ZBTB44, SULT4A1, ARL10, MAPK1IP1L, GALNT3, MECP2, TRUB1, MDH1B, CD302, PARP16, DCAF8, HHIPL1, ZGPAT, ATPAF1, MRAP, ALCAM, MYL5, RASSF6, CACNA2D3, MCRIP2, RBM17, MMP15, TET3, FOXP1, FAR1, ANKRD50, ZNF429, POLR3K, PTGES, STX4, ACADSB, PPP5C, ELP2, CABLES1, NSG2, TAX1BP3, BFAR, COL23A1, S1PR2, PREB, NTRK2, PRSS16, MKRN2, SIGLEC8, POU4F2, TRAF2, TUBA8, UCK1, NLRP2, FBXW8, TMEM229B, TSPYL6, TMCC3, ADGRE2, FKBP15, DAPK2, CDH6, MET, LZTR1, PDAP1, CXCL12, SRR, CPEB3, RND3, MACIR, WIPF2, ZYG11B, ANKDD1A, LZTS1, KCNJ8, ALMS1, PCDHA9, MYSM1, PLEKHA4, RTL10, PIK3CA, BMP1, PRDX1, RRP1B, UBE2O, TMEM108, CASP8, FXYD2, SLITRK3, TOE1, CYP24A1, APOBEC4, RIMS4, PICK1, PHAF1, PNMA3, WDCP, SNX9, ACAD9, SNX21, UHRF1, CLDN4, DDX5, P2RY6, NAT2, MRPS18A, PBX4, RBM15B, SP140L, RHOF, MRTFB, RASSF5, ENDOD1, RNF144A, ASB1, FAM3C, COL18A1, CELA3B, LAPTM4B, P2RX5, PLXNA2, TMEM151A, FMOD, SPOUT1, NAA50, TXNDC17, PAQR5, SH3BP2, EZH1, ZMIZ2, MFNG, FAM167A, GTSE1, IP6K1, HAUS3, PPIL6, CLCF1, SUFU, TIMM50, BAP1, AGBL4, RAPGEF5, KIF1B, FADS3, ACAD10, SMARCD2, INPP5K, ADGRA1, GAS2, SUN2, STPG1, ATG9A, SAMD12, CST7, NDE1, GCNT1, UBOX5, HS3ST2, NOS1AP, DCBLD2, MEAK7, MED9, CYB5B, IFFO1, MRRF, RBM22, MAN2A2, ADCY1, HTT, NHSL3, MANBAL, ALAD, SYCP2, ZACN, ORAI2, MAP3K20, NDUFA10, RPL23A, RIMKLA, ABHD14B, SEC23IP, TENT5A, BCL7C, FMNL3, NCAPH2, UQCR11, FURIN, ARHGAP1, TSLP, CCDC93, SPINT2, CACUL1, TNRC18, ZNF208, USP22, TMEM63A, ADAMTS18, ZNF300, CTSA, DEXI, KCNA1, ENPP5, STAC, FBLN1, RPL28, INSR, DGKQ, SYNGAP1, PLXDC2, GPR3, SLC6A20, RPL15, GRHL2, KMT5C, RNF43, GNG2, CAD, MCFD2, ZBTB40, LAMTOR2, SLC7A2, NUAK1, PPARD, PID1, CNOT6, LYRM2, MAPK12, MST1, MKNK1, CCNL2, PRRC2C, YEATS2, BNIP1, CAVIN1, SYNJ2, TRIM56, BGN, CAB39L, HROB, USP19, HHLA2, DAAM2, PTPDC1, USH1G, ZNF697, DNMT3A, INTS6, ACTR1A, ZNF783, GABRE, E2F2, KIAA1549, SNTA1, PCBP2, RSU1, SLMAP, BTN3A2, ZNF561, RASSF8, RBBP9, GFRA4, CNP, PDLIM2, PROM2, CUL1, CSGALNACT1, HRH1, KMT2E, APBB2, KLF8, SOBP, MLLT6, CEMIP2, LY75, DYDC1, RNASEH1, RAD1, NDST1, ARHGEF10L, JRK, PACS2, CFP, SLC35E1, ACP1, PPARA, SLC6A11, LDLRAD4, TBX4, NMT2, STK10, TMEM41B, COQ4, OR7D2, SIVA1, OFD1, CXCL8, CORIN, IQSEC3, MTF1, CRKL, GALNT15, SV2B, CAMK2G, MYEOV, OBI1

Column: srep32348-s2.xls-Diff_Exp_mRNAs_and_miRNAs-Unnamed_1
Caption: Supplementary table S1
Genes (811): ARID4A, EGR2, MYOZ3, WFDC1, TGFBR3, NKIRAS1, RBM18, H4C15, SYTL4, ALPP, ACTR6, RAPH1, TAF7, C4BPA, TEX2, ATP5PB, HDDC2, EAPP, MATCAP2, PRXL2B, RSRP1, NFE2, DBN1, SHQ1, CEPT1, LACTB2, CNOT4, RPS20, AK2, SMIM19, RNF7, POMP, RAB32, PGM3, TNFRSF11B, OMA1, CSRP2, DYRK4, NELFE, ACYP1, S100A3, SAP18, SDHB, DOCK11, WASHC3, ABCA1, PSMA5, SPRYD4, MT1F, MSLN, EIPR1, EPB41L4A, TMCO1, PPM1D, GON7, KIAA0408, FOXD4L1, RNF14, NADK2, STAT1, MMUT, TNFAIP6, CRIPT, FAP, MYL6B, ORMDL2, PRPF18, MPV17, ASIC1, EIF4A2, PIGF, SUMF1, IFIT1, PDZD2, COQ5, LIPA, PUS7L, MRPS17, TMEM120A, ZNF10, M6PR, NDUFB8, GINM1, MRPL50, ABRACL, PNPLA8, SH3BGRL, H2AC18, CLIC3, HDAC2, SIX4, CLYBL, KGD4, YIPF5, ACOT4, NUP155, CSF2RA, STN1, IFIH1, PLGRKT, FASTKD1, IFT74, PNPO, IRF1, RXYLT1, LAG3, OVGP1, GOLT1B, IRAK2, MPC2, PAM, ATP6AP2, EFNA1, LRRC61, RGL1, OLFM1, ZBTB20, UAP1, METTL25, TIMP1, BAMBI, PARP10, MTRES1, SLC35B3, ATP5MC3, SPACA9, DYNLT1, LIMA1, HSP90AB1, FUCA1, RPL41, ELOVL3, DNAJC7, PLAC8L1, ACTR10, APOO, LSMEM1, COX5B, ENY2, TSPAN6, H2BC5, DPYSL2, YIPF3, CFH, OSTF1, SRPX, GUK1, TIMM23, H2AC8, TMEM59, GLMN, TRPC1, CHD9, SUCLA2, MRPL45, ANGPTL2, EGR1, LSM1, SP110, VPS9D1, TMEM45A, BOLA3, B4GALT7, BET1, LMBRD2, OASL, TUFT1, MFSD1, FNBP1L, PPIC, EMC6, SLC39A7, NUDT2, ATG4A, TSPAN12, COX11, PCMT1, SFPQ, SLC66A3, SERPINI1, MCM6, APAF1, PLPP3, TSPAN8, NAGK, NCBP1, HACD4, PDGFRL, AK1, POLR2H, SRGN, SH3BGRL3, USP49, IDNK, USPL1, C1R, CARHSP1, CD46, SLC6A12, TUBB2A, METTL25B, C1RL, RAET1G, PARP14, LAGE3, GGPS1, EDF1, NDUFA12, PPARG, MDH1, CYBRD1, SNX3, GRN, MRPS33, PPP1R7, MRPL9, ARMCX3, GLS, OPTN, LMOD3, SUSD1, AKR1B10, SLC41A2, NTPCR, CDK5R1, SEC61B, AKR1B1, DAP, RPP21, SCFD1, BBX, SF3B1, PHF11, LRRC37B, ANKRD33, DPYD, PTRH2, TTI2, SLC8B1, BAG3, MRPS24, KREMEN2, SAT1, COL8A1, TNF, GTF2F2, HOXB7, RECQL, IFNGR1, CEBPZ, PSMA2, ATRAID, SRP54, SPINK4, NRP1, H3C8, IDS, SOD2, ANXA1, OAS1, NME1-NME2, RTRAF, C1GALT1C1, B4GALT4, ITGB3BP, COL7A1, MRPL15, CD99, ITM2B, KPNA2, SLC2A3, FAIM, ZNF786, NME4, ERGIC1, INTS6, IQCB1, HIGD2A, TPM2, TRIAP1, XYLT2, ARPC3, CHST7, PLSCR4, KYNU, C9orf152, ARHGEF3, COX6A1, CD63, LDAF1, WDR45, CXCL16, OAS3, MSRB1, PLPBP, INA, RPS7, DNAJB9, LMAN2L, GMPPA, CCDC121, ATG5, CYSTM1, SLU7, ABCA5, VPS50, SNRPG, GBP1, IFI35, PSCA, SDF2, UBFD1, C1orf50, ACO1, HBEGF, LYRM1, BTN3A1, TP53I3, ATP11C, H1-2, POLE4, SH3KBP1, ZC3HAV1, IFI27, APTX, TSPAN31, TIMM8A, ATP5MF, RPP40, GLRX, COL2A1, GGH, HIGD1A, GPR137C, NDUFB11, ERGIC2, PRSS35, RNF181, TSPAN9, EGLN3, MRPL18, MEA1, DNAJC12, EPDR1, NDUFS4, NTAN1, MAST4, PTPRG, LAPTM4A, SIRT4, TSC22D3, LDHB, COX14, TSLIG2, CTBS, MTX1, GSTK1, TRIM4, HSPH1, ZNF684, TCP1, ST3GAL6, FAM120B, NFKBIZ, TXNIP, GLIPR1, SLC38A6, IGFBP5, LOX, PSMD12, HSPA4, RNF13, RWDD2A, ITGAE, GFPT2, DDOST, ZNF84, PRADC1, ANAPC13, CFB, DHRS7B, H3C4, STK3, PIGX, PLOD2, MVP, TMOD1, MR1, CHMP5, DYNLL2, MUC1, PAPPA, TMEM141, CETN2, TGFBI, SNIP1, CYP51A1, ADPRM, GNE, ST6GALNAC4, VMP1, PLOD1, DPH2, ASNSD1, ZNF200, ZNF467, ARHGDIB, TSLIG3A, GTF3A, PHLDB2, APOOL, PIGC, CYP1B1, RNASET2, ANGPT1, DHRS7, ZNHIT1, TFPI, MTBP, FRMD3, NDUFS2, EIF2AK3, ARG2, PSAP, BNIP3, HSD17B7, LAMP2, PROS1, BPTF, ADI1, IFI6, IFIT3, PAQR8, POLB, MORC4, SLC1A3, PDK4, TMEM9, ITM2C, AP4B1, DERA, SUB1, ST6GAL1, SETD9, MED21, ERCC5, UBE2D4, RIDA, GMNN, MICU2, SLC5A8, OSGEPL1, NINJ1, PYGL, ACACB, EIF2AK2, PFDN6, DPH3, VCF2, RARRES2, PDCD10, FDFT1, ATP7A, MBNL2, PCOLCE2, PRKAA2, MRPL33, OAS2, HELLS, HSPA1A, RPL32, RPS23, CREG1, PLSCR1, BZW2, SLC2A6, CHST12, HSPA5, SAR1A, SUCLG2, PSMA6, SDHC, HTRA1, FNDC3B, PEX3, SLC20A1, COX17, CFAP20, SMARCAL1, ITFG1, C14orf132, KLHL3, JUN, C5, TAGLN3, TIMMDC1, BOLA2, SLC22A4, RPL23A, HIBADH, FUT8, ECHS1, SEC22A, SEC22B, ARPC2, ITGAV, GPKOW, DTL, CYB5D2, CHUK, TUBB3, NUP62CL, ID2, BAZ1A, RPA3, CD58, TMA7, COMTD1, PON2, SSU72, IGBP1, TMEM140, TMEM97, USP42, PARP12, TOMM7, YIPF4, MSH6, TICAM2, H2AC20, NABP1, ATP5MC1, MRPL19, COMMD3, IFI44L, GLA, PHF14, DHX32, RAB3IP, NSL1, SYF2, UBC, ZNF207, CYB5B, TDRD7, RBIS, KRCC1, PLPP1, SPDYA, CPEB3, ARHGAP18, CSPG5, HSP90B1, RIGI, NMRK1, C2orf42, ABHD14B, SLC25A12, ZNHIT3, DYNC1I2, MRPL51, XAF1, REPS2, MSRB2, TIMM17B, RARS1, SMUG1, COXFA4, SPN, SMARCA1, ITGA1, CGAS, DCN, BMP6, ADCY3, SSBP1, ORC1, UROD, HSPA1L, HLA-B, METTL27, HLA-E, SERPINE1, SUCLG1, MRPS15, ORC3, ZMYM6, PNMA2, NDUFA2, HEBP2, PERP, KLRG1, RANBP9, H4C1, SAMD9L, LNPEP, H4C12, SLC39A10, SPR, FDPS, H2BC15, NPC2, SLC44A1, H2AC6, RERG, ETFRF1, EEF1AKMT1, IMPA1, SAR1B, FBXO2, CDH13, DNAJB4, PARP9, H2BC12, PRDX4, SLC25A13, EEF1E1, IER5, PFKFB4, MRPL32, OGA, MYLIP, TBC1D15, NDUFB4, PBLD, MAP3K1, RNF113A, CHCHD1, INTS8, SACK1A, TIMP4, TINF2, AMD1, RANBP3L, SLC25A51, C12orf57, REV3L, TMED5, C1orf53, CPSF3, ATF6, IFI44, LMBRD1, ARMCX2, HSPA1B, GOLGA5, EIF2B3, REP15, SZT2, ATP1B3, DIPK2A, S100A11, MLKL, H4C8, FBXO6, IQCK, AGTPBP1, MICA, GPR180, FOS, FBN2, TMEM14B, GBP2, AKR1C4, CCDC91, EFNB2, MINDY1, H2AC17, FH, WDR46, KLRC3, MTIF3, BLZF1, RGS2, P4HA2, INTS13, MCEE, TRIP11, PRPF40A, AMY2A, BICDL1, GALNT6, S100A10, TM9SF2, ELOB, TEX264, CCT2, TCEA3, MTCP1, RHOC, SDHAF4, ZCRB1, RALGDS, PHYH, PTGS1, YRDC, COPB2, TMEM254, FGF18, TNFSF10, TRMT1L, HSPA6, NUDT5, RGS16, DPM3, MMD, MCTS1, TRUB2, PLA2G4A, CHAC2, DECR1, HLA-F, PRIM1, TENT5C, EMC3, KIFBP, SETMAR, H2AJ, TAP1, SURF1, CLN5, NINJ2, NDUFB5, MTARC2, PAQR4, C1S, ABCC3, SSR4, ISG15, SCNN1D, GINS4, GFPT1, NDUFB2, HSPB1, VAMP8, SPINK6, IFI16, CASP8AP2, GLT8D2, YPEL5, BPNT1, RSRC2, H4C5, MRPL13, NSDHL, C1GALT1, GCNA, HSP90AA1, DYNLRB2, SIRT5, EIF4EBP2, IL6, CHIC1, TUSC3, ACTA2, JAK2, ABCC4, CRADD, TDRD1, TMEM187, PCCB, NKRF, SSB, AHSA1, SCPEP1, STAT2, FANCB, CDA, CTSL, SIPA1L2, RASD1, CYB5R1, CCDC127, ZCCHC17, HAT1, UCHL3, H3C7, ATP6V1G1, EVI5, NMI, TPD52L1, ATP6V0B, MAP3K8, DHX9, COMMD1, CNNM1, HOXA5, IFIT2, STX12, YIPF1, BRK1, DDX24, PPIL1, UXT, VAMP5, TMTC4, SCD, DOCK10, ABCB7, IDI1, RSPO3, NXT2, CIP2A, NDUFA8, MGLL, FOCAD, GPHRB, PRRT2, DNAJA1, NDUFB10, ANKRD10

Column: srep32348-s2.xls-Diff_Exp_mRNAs_and_miRNAs-Unnamed_4
Caption: Supplementary table S1
Genes (1715): PCNX4, SOCS4, LONP2, FBXO21, ZNF260, TRIM47, VCPKMT, TBC1D10B, FNBP1, TMEM94, MAP2K3, SLC4A2, TES, PLAU, ZNF444, SLC16A5, MYO1C, VGLL3, HMGCS1, CCN2, PURB, R3HDM4, NCOR2, CBFB, DDX17, PHF10, TACC2, ARL4A, JDP2, EEIG1, MTMR4, FGL1, PAPLN, ACAD9, MSI2, PTEN, ZSCAN31, CPSF2, EDC4, FARSA, ARL5A, EXOSC2, CDCA4, SPTLC1, DNAJB12, WRNIP1, SLC25A15, LMTK3, CARD10, USP7, SLF1, UBE3C, IGFBP2, FOXC1, ABCC2, AKAP13, RNF187, HK2, LRPPRC, FAM217B, SNTB2, TK1, ZNF581, TRIM11, MYH10, FBXO11, ASB6, RAD1, FAM120A, PSMD5, NDC1, MCOLN3, LTBR, OPN3, VPS37B, RAD23B, HMGCR, LLGL1, CYCS, C1QTNF6, SHB, MBOAT1, ATG9A, FAM110A, SH3BP5L, PDGFRB, EIF1, PRPF8, LRATD2, CLIP4, SNUPN, AGO3, CERS5, PDCD11, MOCS2, CENPF, MAMDC2, NIP7, IREB2, IFT172, DDX47, CALM3, MDM4, PAFAH1B1, SCMH1, EARS2, AARS2, FOXC2, NDEL1, JAG2, DOCK5, STK35, GPR37, DHX38, FIRRM, CCNB2, MAP2K5, RITA1, RMI2, CREG2, SMAD3, GGA2, SNAP29, KLHL21, ARF3, CHTF18, EDC3, SNX5, PSME4, IMPDH1, ATXN2, GAS1, PSMD3, AK2, SLC25A10, PRKCA, LETMD1, POLR2A, GEMIN4, KRABD3, CTDSPL, MTAP, MRPS10, TSC1, CLEC2D, SLCO3A1, SUPT6H, CEBPG, DUS3L, TLN2, CSNK1A1, GCLM, TPM3, YOD1, ZNF706, VGLL4, PSAT1, DELE1, IFRD2, MLLT10, MAT2B, CDKN1B, MRGBP, CDC42EP1, NSMF, OLFML2A, DDX46, CBLL1, ADRB2, WWC1, PPP3CB, ZBTB24, HEATR1, PCK2, XPO6, PRKAB1, BRD7, NSD1, ADK, EIF5, SEC24C, IRF2BP2, DVL3, BCAT1, NUBPL, UBAP2L, MAP7D1, GTF2IRD1, TPM4, SYNE2, ACTN4, FBXO22, RSRP1, LAMP2, NPC1, LACTB, ABI2, ZNF692, RCL1, RABGEF1, PROK2, ARPC5L, CDC50A, NCOA5, AFG2B, CNOT9, LINS1, OTUD5, REEP1, NASP, UBR2, MDN1, INTS11, TCF19, PFN2, KLF12, DIP2B, MBP, SLC1A5, RAP1GAP, ZYG11B, METTL2A, TLCD3A, CRIM1, CCDC124, ZWINT, MTMR12, ZBTB17, SLC7A5, ZNF121, RCC2, GNPNAT1, TOP1MT, TENT5A, SAE1, HROB, UBE2I, ACOT9, FBLN2, ALDH3A2, PAXX, RPA1, ABCA2, CLASP2, HTATSF1, SPAG5, MACROH2A1, SLC38A1, UGT1A10, HERPUD1, HERC2, RUSC2, ANKH, AP4E1, EP400, SH3PXD2A, FASN, DKK1, PIM1, SRXN1, CTC1, MBD3, TSLIG3C, RBM15B, MARCKS, CRLS1, RNF40, MRRF, SS18L1, ENO3, CACUL1, ZNF106, KLHDC3, TRIT1, CASD1, CNKSR3, TTL, LMO4, RRAGC, PLTP, CCDC102A, EIF4G3, SYDE1, CTDNEP1, PFKP, MARK3, G6PD, PDE7B, CCDC12, WDR55, INTS15, TRMO, ZRANB2, STK4, PHF20, PIR, BLOC1S6, DIAPH1, MTNAP1, PER3, SAP130, KIF20A, INSIG1, ENO2, TBL1XR1, DHX33, MEST, FGD1, APOBEC3B, NLN, PUSL1, COL4A1, SETD1A, RAVER1, CAMK1D, CTDSP1, DDHD2, AGO1, DNAJC5, PTCD1, ADNP2, ASIC4, TICAM1, MBD6, SPRING1, TBL2, EGLN2, SLC31A1, CTNNA1, ZNF451, SOWAHC, UNC45A, ASNS, TNFRSF1A, NUSAP1, THOC6, PPP1CC, ZNF180, SS18, EFHD2, VPS4A, SKP2, STOM, ITGB5, POGK, CAMTA2, MAPK4, TDG, DUSP1, CAB39, UHRF1, MCTP2, ZNRF3, COMMD7, RNF41, STAU1, ZBTB7A, SLC41A1, SBNO2, RAB21, SLC25A29, ALG1, RAB4A, GNB1, PSMC1, CNIH1, CPA4, DSP, COBL, CHSY1, AJUBA, FOXF1, BSG, LIG3, METTL17, TNRC6B, GTSE1, CHAF1A, KIF24, CHD8, HASPIN, KIF11, USP34, KIF14, TBC1D2, UBN1, ARID5B, KCTD10, FLRT2, CERS2, HDLBP, DHPS, VPS36, KRT80, CREBBP, WDR20, CCNYL1, TCF3, MPZL1, SYNJ2BP, PABIR1, GRPEL2, CCNC, KAT8, ZIC2, CEBPD, SNX12, HSPD1, CEBPB, ARHGEF4, KANSL2, DDR2, MORC2, SLC36A1, MAPKAPK5, ITPKA, UBAP2, CNTRL, TWIST1, RRM2, HECTD2, PEX14, CBX2, ZBTB43, DOCK1, H4C3, KIF1C, SACK1H, ID1, TUBB8, POFUT1, ADORA2B, ZNF594, TMLHE, IRS2, MYPN, WDR5, FOXO3, VIRMA, ESPL1, ADM2, RANGAP1, RAI1, TRAPPC12, PPP2CB, GSR, BTF3L4, PRKAB2, NUDT16L1, KMT5A, DGCR8, UBAP1, UPF1, NAPB, PIMREG, RHBDD3, NDFIP1, KIF15, STK25, POLDIP3, SMARCA4, BTBD7, MYT1L, BCL2L2, KRT18, DENR, ALPI, F3, UBALD2, TEAD4, LRIG2, HOXC13, GMEB2, MGAT4B, MRTFA, ZFAND6, TP53RK, SEH1L, DDX18, SMG9, BTBD2, KIFC2, EFCAB14, ANKZF1, BRD9, SLC16A6, KIAA1191, TTF2, FAM222B, MEF2D, RHOF, KIF2C, UFM1, ANKFY1, UBE3A, TXNL4A, TUBB, PGAM5, MTA1, ALDH5A1, CLPTM1, SLC35E1, CLEC16A, FCSK, RAB5B, AZIN1, ATP6V0A2, UBR4, CKAP2L, BCKDHB, DENND4C, TAOK2, FAM20C, ST7, LITAF, DLST, FOXRED2, LPGAT1, RBM15, LONP1, KCTD15, UPP1, GTF2F1, TRIM16, POLR2D, FECH, SLC5A6, ZNF740, ISL1, SGPP1, WDR35, WDR33, HDAC4, SRI, ADARB2, DDX51, OPA3, CERK, TPT1, CAV2, KLF9, HOXD11, AKAP12, CDC42EP3, KTI12, PPP1R26, POLR3H, CASP2, METRNL, DCLRE1C, UBE2J2, NCAPH2, CDCA2, USP4, SPIDR, NFX1, ZNF791, SMG5, ATP2A2, GTF3C1, TRIM56, CEP95, SPOCK1, TNFRSF6B, TWF1, PTMS, ARL6IP1, CTPS2, UPF3A, PIP4P1, PSMB4, ZBTB5, SREBF1, UBE2C, TRIM8, NR2F6, ZMIZ1, PTPA, TOMM20, RBL1, CITED4, JAK1, TNFAIP2, WWC3, MRPS25, TMEM185A, GOSR1, CIAO1, IARS1, MEPCE, ANGEL1, KIF5B, SLC25A6, PPP2R2D, CLPTM1L, PHF20L1, BRPF3, DGKD, SMARCC2, TSNAX, GADD45A, TRIM41, RUNX3, HOXC4, NUP35, LRRC8D, MAFG, TOMM34, IKBKB, RBM5, EEF2K, CDKN2C, SAP30BP, GABPB2, UGT1A7, FKBP1A, CDV3, TRIB3, PHKA2, ZNF689, PIEZO2, TUBB4B, STK11IP, CANT1, ZNF234, DTNBP1, RPL7L1, TAF4, RAB11FIP3, NOC2L, RYBP, FOXJ2, MYC, DCUN1D2, CANX, TSR1, MARS2, SALL4, ADGRG1, RFXAP, PITHD1, LEMD2, MIMS1, TIA1, LAMC3, USP1, PLAGL1, DUSP3, YTHDF1, PSRC1, EFTUD2, YY2, PPP2R5D, CABLES1, DHX34, NUP188, DDX21, NOG, ATP6V0C, CREB3L2, IQGAP3, DAB2, ARHGAP21, LCMT2, VCF1, NELFB, FOXM1, MYG1, GAMT, AKR1C2, CFDP1, ACIN1, MTHFD1L, SIN3A, IPO8, STMN1, CDCA7L, DNAJC11, NGRN, ZSCAN21, ADAM15, PTTG1, RABL6, SNAP23, TROAP, CRISPLD2, SCNN1A, CHERP, LSM12, TBCC, STC2, TRAPPC6B, HOXC6, SETDB1, ZNF174, CCT6A, GNG10, PACSIN2, FBXO46, CIPC, LAMC1, CSNK1D, WASHC2C, ZNF789, TXNDC5, DHX35, ZRANB1, TMEM259, DDIT4, ZSWIM1, NAP1L1, SH3GL2, TSC22D1, AP2B1, PRMT2IP, PIAS3, HM13, RAD54L, TPM1, STEAP3, TRIM45, LBR, DIS3L2, DMAP1, DDX39A, EYA3, ABHD17B, UBQLN4, THAP1, WRN, RAB24, VPS52, WDR25, LAMA3, PNMA1, PRCC, PCM1, MTCL2, PPM1F, MMP28, STARD13, PIM3, KIAA0319L, EMP1, RABGAP1, SYPL1, WSB1, GGA3, PHACTR4, CPSF4, SEPTIN9, CSK, EP300, CEP72, DIDO1, GOLGA3, USP14, PIK3CB, IPO9, ZBTB14, ATP6V0A1, ALKBH5, ASB1, TMC5, LMNA, ID3, CCDC106, PMP22, C18orf54, ANXA2, PIAS4, EIF4ENIF1, NCOR1, SCRIB, CENPA, ATP6V1B2, GFOD1, SP2, PYCR1, CAMSAP1, AQP3, CDCA8, LZTR1, TMPO, NHSL3, TXNDC12, SMOC1, KPNA2, BBS10, LFNG, FAM219B, SDF2L1, CIT, KIF7, TRPV4, HGH1, CDAN1, RNF10, WDR37, NDE1, ACTR3B, H1-10, TFDP1, TMEM181, METTL16, CHD4, JADE2, PLAGL2, GLI2, DDX28, OGFRL1, PTGES2, WDR62, ARHGEF2, STT3B, MAT2A, KHDRBS3, ACSL3, GALNT10, ZNF668, BRD3, NT5DC3, PPP1R10, ZBED1, SLC47A1, MCCC2, CENPB, ZMYND19, SLC4A7, SBF1, SPHK2, COL4A2, CSDE1, BEX3, PAXIP1, KIFC1, SETD2, E2F6, RAB20, ZNF17, CPS1, ATP1B1, TLN1, STAMBPL1, SETD6, PHGDH, DDX54, CHAC1, GOLGA2, PPP1R3E, ATP13A1, RCCD1, PYGO2, NFYB, WDR43, CDC25A, ACTB, TAF5L, CBX5, TUSC1, PLEKHG4, LANCL1, CSF1R, SLC39A1, STXBP1, GCNT4, GCAT, DFFB, CEBPA, ARMC8, PUS7, NECTIN2, TRAPPC2, FKBP9, GTF3C2, WDR82, GRB2, RPL6, CSF2RA, RIOX1, RBMS1, PIGO, SMS, THADA, GPC5, ZNF33B, PA2G4, SHC1, IKBKG, CBX6, SPECC1L, ERRFI1, RETREG2, NME6, SRC, HYI, SRF, BTBD1, ARHGAP17, GRWD1, PCBD2, TGFBR2, MLLT6, INTS14, NMT1, PLEKHG3, RAE1, DNER, NBPF10, ZBED4, ODC1, SLC25A25, CNN2, ARHGDIA, TTC28, DDIT3, KRAS, JARID2, ISG20L2, RBBP5, NR2C1, RAB3GAP1, SEMA6D, PTPN2, ATG4D, FARP1, ANP32B, PPP2R5A, UBE2Z, EML4, MXD3, NUCKS1, NIBAN1, PDPK1, SOS1, SLC2A14, MYL9, PARP6, BCAR1, SIX5, TLK2, KIFC3, TEPSIN, PABPN1, RERE, ZBTB48, PRKDC, FHL2, VAMP1, HOXC9, CMTM4, SETD1B, TRAF3IP2, ZFYVE26, OSMR, NCLN, RRS1, RANBP10, PLEKHM2, EGFR, CCDC117, PRMT6, TIMELESS, GRIPAP1, CCN1, NFE2L1, RANBP3, NR2F2, PRPF31, MACIR, AFTPH, XBP1, GID8, VARS2, PFN1, TCHP, ESF1, PPTC7, RPS6KA3, SMAD6, AXIN1, KIF1B, STRN4, ST3GAL1, LIG1, PGBD1, TBCD, PPP1R15B, MBTPS1, AIFM1, ARHGEF7, NPTX1, EIF4G1, SRP68, INTS1, CAMKMT, FEM1A, CUL1, LMO7, ZHX3, DAG1, USP22, DXO, PHF2, DNM2, FNIP1, SLC7A6, CDCA3, SACK1D, DUSP12, ZFPM1, GATAD2B, ECD, SAPCD2, SERBP1, KLF13, ITCH, KHSRP, RRAGB, DHTKD1, AXL, R3HCC1, RNF44, APPL2, PTGR3, NUP214, PDCD7, TLE3, SDC4, PLEKHA2, ITGB4, PATZ1, PBK, TRIP13, TMEM41A, YARS1, ZNF473, EEF2, BICRA, TNFRSF12A, ATP5F1D, ITPRID2, MGRN1, CXCL16, WWP2, RARS2, BTBD3, PBX1, NUAK1, EMC8, BLMH, PMM2, SLC30A1, NANS, PRC1, MRPS27, FAM216A, CRAMP1, AIFM2, HNRNPLL, CDC42BPB, PHF19, PRR14, MTMR9, TGIF2, HAGHL, GNPDA1, MTX3, ASXL2, JUND, LAMA1, CENPO, ADRA1A, ERF, MSRB3, JUP, JPH2, TXLNA, TIGD5, PIEZO1, UCK2, KNSTRN, PTP4A1, MIDN, ODF2, TKT, SLC71A2, OAZ2, SNAPC2, ZNF331, PDSS2, PYCR2, SPTBN1, POLR3E, VPS18, BOP1, ZNF219, STEEP1, FNTA, TNRC6A, ARIH1, CIRBP, MAP4K4, PRP4K, FAM8A1, TXNRD2, MNT, COPS7B, LMNB2, SLC11A2, AHRR, ARHGEF18, ANKRD54, TCF7L2, TRRAP, PLCXD1, SRCAP, SHISAL1, SDHA, SLC7A2, SHMT2, HMGN2, ZNF664, DMD, SLC25A3, ARHGEF5, ZNF22, TXN, GSE1, TXNRD1, LARS2, HES4, MAP1S, TMEM184B, WDR6, RAB31, NPLOC4, PFKFB2, SAMD4B, KAT6A, ACTR2, CCNY, DRC4, REPIN1, PLEKHH1, NFIL3, SQSTM1, TRIM28, VEGFA, OXCT2, PURA, VPS4B, DPH7, ZNF707, UNC50, BECN1, MAPKAPK2, ADISSP, POLR1C, FBXO5, SLC25A24, ABCC1, CHRAC1, UBE2O, SHTN1, INPP5A, PRPF6, RNPS1, MED12, OGT, NUCLEOLIN, PLEKHA3, EIF3B, GTF2IRD2B, FSTL1, RARA, SPRED1, SUPT5H, ZNF800, ZFAND5, ZNF500, ROR2, MICALL1, PLXNB2, ZNF282, SPRED2, EVL, CHMP1A, ELF4, KIAA1671, NQO1, FAAP24, PKP4, RNF126, WASF2, CUL4A, PPRC1, CHST3, SNAPC4, PAK2, ZNF217, ZNF746, CCNF, OBSCN, CIC, ZNF579, SPNS1, PDPR, CAD, NCBP3, MED26, UBALD1, ZCCHC14, RTL10, RECQL4, TOP1, PSMD9, IVD, NGEF, RB1, NUPR1, DDX31, GNG12, NISCH, NCBP2, XPR1, DHX40, CPOX, ANKHD1, MTMR3, DCP2, CALML4, DYNC1LI2, STX6, POLR1E, MKX, FLII, BCL7B, CNOT1, PPP1R35, BMP2, USF2, TBC1D9B, LARP1, TNPO2, ARMC6, E2F5, ZNF165, DHX16, SELENON, DLGAP4, FREM2, MARCHF5, SF3A2, MYO5C, FOXF2, PLCL2, TRAM2, TOP2A, PALS1, MYADM, GLTP, STX2, OXCT1, BRMS1L, EXOSC6, PRKRIP1, UFSP1, AUNIP, SETDB2, PRMT1, PSMD4, DDX41, KRR1, E2F2, USP36, THRAP3, MKRN2, AMY1C, TIAL1, NR4A1, BIN1, ARHGEF39, TUBG1, PPFIBP1, EMD, CNPPD1, KIAA2013, IRAK1, STX16, TRIM39, PLK1, HUWE1, MDFIC, GATAD2A, VAV2, MRPL35, TBL3, TARDBP, CDH2, TRMT11, TRERF1, CHMP4B, BRD8, SMAD5, ATAD3A, ITFG2, FRAT2, MST1, UBL3, MSN, AP3D1, EIF2B1, COPRS, FAM20B, SLC25A37, CTDSP2, MFN2, SPEN, CDK5RAP2, GAS2L3, AK3, LRP8, PDE4D, ARHGAP23, KMT5C, RTL6, CPNE1, ACVR1B, GMFB, MGAT2, CEP85, SPG21, NEK2, SPTAN1, NOMO1, ADCK2, SPAG9, SFT2D3, PRR11, PRKAR2A, TNPO1, KMT2C, RP9, APBB3, RXRA, AURKB, CDC25B, KCMF1, ALDH3A1, IFRD1, MZF1, PCID2, VAT1, MSH3, MBD2, NCDN, ZNF529, RHOT2, CRKL, ZNF142, SMDT1, TTLL5, ECT2, ZKSCAN4, SRPK2, TJAP1, SCIN, GTF3C5, SORT1, DENND6A, SECISBP2, ZBTB22, TGM2, UBE2G1, GRB10, AEBP2, MECP2, LIPT1, AURKA, MAPK1, MT2A, UBTF, ZNF641, HPDL, TTLL4, ZNF618, SRRM2, C1orf35, TCIM, COP1, CDK6, FHOD1, NFIB, DHX9, STK24, ATF4, RXRB, CEP55, DGLUCY, TSR2, SELENOS, GBA2, PILRB, AFF4, STAT3, TRIOBP, TUBB6, RHOBTB3, LPP, TOP3B, PPAN, NREP, CNOT11, STRIP1, MDC1, CDKN3, CRK, SOX13, TMEM70, TMOD3, GEMIN5, CCAR2, RNASEH1, UBE2E2, POLE, ARHGAP19, CCDC97, UBP1, REEP4, DNAAF5, SREBF2, ARID1A, CLCC1, NUP210, ILRUN, ZNF573, OSBP2, SPDL1, SAFB, TDRD9, BRI3BP, CSNK1G2, BAG5, AMER1, RAB12, PNN, FHL3, B3GALT6, CAPN2, MRPL43, TRPM7, NPHP3, DAZAP1, DDR1, PRRC2A, UBLCP1, UBE2E3, SPATS2, PKN3, USP5, GYS1, CKS1B, CYB5D1, CORO2A, AP1S3, DSG2, PISD, SEPHS1, CLK2, FUBP3, ARMC7, CENPN, HDGF, FIZ1, NUDT15, CTPS1, CACYBP, ELK4, BCL2L12, TFAP2A, NT5DC2, FBXO7, GCLC, FMN2, SFXN1, SBDS, ITGA3, CNOT3, ZNF395, SLC6A9, VPS33B, RHBDL3, PIGW, CASC3, CASP9, TRA2A, COA7, AARSD1, DDX42, GTF2I, EIF4H, BCAS4, MAML1, IL11RA, ZFX, CES2, DIAPH3, BRI3, COQ10B, MAN2C1, NRM, KIF4A, PPP3R1, MRPS30, TRAF4, REXO1, EFEMP1, SMARCC1, KCTD5, ZDHHC7, MCL1, HLTF, CLTCL1, GLUL, CDK5RAP3, MAP3K4, NSUN5, CCDC9B, IRX3, PDCD2, ZMYM3, IMPDH2, SLC39A9, RAB22A, NRXN3, YWHAE, NOL6, RPS6KB1, CRY1, LMAN1, DDX19A, CXCR4, IDH1, PXMP2, GPATCH3, RFX5, CLDN1, PDCD6IP, TTC31, PPM1B, SLC9D1, PPP1R3C, NAGPA, PPM1H, ZNF212, DVL2, DUSP2, TASOR, NUDC, ZNF281, NCAPD2, TP53BP2, MID1, DIO2, BLTP2, MT1A, YWHAZ, PTPN14, DNAJC14, PRKAR1A, FBXL17, TTLL12, POLRMT, FIGNL1, CYFIP1, FBXO31, PDRG1, MFSD12, TRIO, NEFH, ALYREF, GTPBP3, AP5S1, NADK, ZNF580, WDR45B, EXOC8, ANAPC1, QSOX2, TFCP2, ZNF586, MOV10, GPT2, CAV1, RPE, PHLDA1, HP1BP3, CDK2, RAPGEF1, PLEKHB2, ZSWIM8, RIOK1, SCARA3, MAP3K20, ILF3, CLN3, C17orf58, FAM110B, XPO5, ZNF696, LSM14A, ZXDB, SLC12A3, INTS3, RBM12, PSPH, PLEKHF1, PHYKPL, SIAH1, SP1, TEF, GRK6, ACTMAP, ASXL1, GNA11, TBX3, RAP2C, SGO1, DPP9, PTBP2, SLC7A1, SENP6, CEP250, PRKX, MAP2K4, TMEM69, TMEM185B, DDX55, ADAMTSL4, MIDEAS, DBT, ZNF629, CHPT1, UBQLN1, PTOV1, DLG5, XPO4, ZCCHC3, ATXN7L3, LRRFIP2, LYRM2, ACACA, CAMKK2, RAC3, MCM2, ADSL, MGST1, CTCF, ACTR1B, CLCN6, UAP1L1, INSIG2, AKAP10, KCTD20, RRP12, RHPN2, NUDCD3, IGFBP3, KBTBD2, SNX27, MYH9, WNK1, BRD4, TGIF1, PLEKHA4, TICRR, PIK3R2, NIPA2, RABEP1, IGF1R, HPCAL1, MAP3K14, SH3BP4, PROSER1, PTPN1, ABCB6, RIPOR1, SLC44A2, DEGS1, BCL2L1, TUG1, NSUN4, DPP7, ARIH2, THBS1, SIPA1L1, USP21, ANKS1A, ZNF544, UBE2M, MKI67, NOL8, PFAS, WDFY1, ZNF343, GCC1, PLCD3, SCP2, ZNF770, QKI, ZNF335, ITPR1, NRDE2, HCFC1
